Paper: PMC12754016
Gene lists read by software from the paper's tables and supplementary files (Rummagene). Names were converted to human gene symbols, whatever the organism studied; row order is not kept.

Column: fphar-16-1688548.nxml-TABLE_1-Category
Genes (14): AARS1, AARS2, ATAT1, HDAC2, HDAC3, HDAC6, KAT5, KAT7, KAT8, NAA10, SIRT1, SIRT2, SIRT3, SUCLG2

Column: fphar-16-1688548.nxml-TABLE_2-Category
Genes (17): ACSS2, HDAC2, HDAC3, HDAC6, HDAC7, HDAC8, KAT2B, KAT5, KAT7, KAT8, MLLT3, SIRT1, SIRT2, SIRT3, SIRT6, SIRT7, YEATS2

Column: fphar-16-1688548.nxml-TABLE_3-Category
Genes (7): CPT1A, HAT1, HDAC2, HDAC3, OXCT1, SIRT5, SIRT7

Column: fphar-16-1688548.nxml-TABLE_5-PTM_category
Genes (9): ACSL4, HDAC1, HOXA5, MAPT, MDH2, METTL3, MTHFD1, NSUN2, PCK2
